Paper: PMC7766199
Source: Rummagene, which extracts columns of genes from supplementary tables. Genes are given as human symbols even where the study used another organism, and not in the table's order.

Column: ijms-21-09736.nxml--Keratin_Type
Caption: keratins can be examined for the characterization of certain developmental stages and cell lineages (**Table 1**)  Epidermal keratinsK10K14K18K1K5K6K8K7 **
Genes (10): KRT14, KRT18, KRT9, KRT5, KRT10, KRT17, KRT19, KRT1, KRT16, KRT15

Column: ijms-21-09736.nxml--Partner_Keratin
Caption: keratins can be examined for the characterization of certain developmental stages and cell lineages (**Table 1**)  Epidermal keratinsK10K14K18K1K5K6K8K7 **
Genes (5): KRT1, KRT10, KRT18, KRT5, KRT14
